Gene lists read by software from the paper's tables and supplementary files (Rummagene). Names were converted to human gene symbols, whatever the organism studied; row order is not kept.

Genes (12): FAU, HTR1E, RPS19, RPS20, RPS21, RPS23, RPS24, RPS25, RPS26, RPS27, RPS28, RPS29
Column: biosensors-12-00045.nxml--Sample_1
Caption: the main rivers of Zhenjiang to investigate BBP contamination using MBI. As shown in **Table 3**  The environmental levels of BBP in urban sewage samplesS19S20S21S22S23S24S25S26S27S28S29S30S31S32S33S34S35S36

Paper: PMC8773763
